Paper: PMC6992472
Gene lists read by software from the paper's tables and supplementary files (Rummagene). Names were converted to human gene symbols, whatever the organism studied; row order is not kept.

Column: v1.xml-Table_1-Substrate_protein
Genes (9): APP, ERBB2, LRRK2, RUNX2, SIRT6, TRAF2, TRAF3, TRAF5, TRAF6
